Source: Rummagene, which extracts columns of genes from supplementary tables. Genes are given as human symbols even where the study used another organism, and not in the table's order.

Genes (11): AKAP9, HCN4, KCNA4, KCNA5, KCND3, KCNE3, KCNH2, KCNJ2, KCNJ3, KCNJ8, KCNQ1
Column: v1.xml-Table_1-Gene

Paper: PMC6590894
